Gene lists read by software from the paper's tables and supplementary files (Rummagene). Names were converted to human gene symbols, whatever the organism studied; row order is not kept.

Genes (140): RIT2, RPRML, MAPT, VPS13C, HLA-DRB5, CLK2, PYGO2, EFNA1, PCGF3, DNAAF9, LAMP3, GPRIN3, IGF2BP3, MTX1, ASH1L, OAZ1, SPATA32, ACMSD, ENTREP3, BST1, DARS1, SLC41A1, INPP5F, SOCS4, SEC23IP, LSM7, MAP3K19, NSF, PM20D1, DLG2, ZBED11, STK39, GCH1, EFNA4, TMEM175, HLA-DRB1, KANSL1, DCST1, DCUN1D1, LZTS3, FLAD1, RAB3GAP1, MCCC1, HLA-DOB, SLC44A4, SPPL2C, TIMM13, CPLX1, LINGO3, GON4L, LMNB2, WDHD1, SIPA1L2, KRTCAP2, SPPL2B, ADAM15, FAM47E-STBD1, AVP, LRRK2, SLC50A1, NUCKS1, EHMT2, SCAMP3, FAM47E, KCNN3, MAP3K14, CRHR1, ITPA, MUC19, DPM3, PIGH, GPNMB, HLA-DRA, PLEKHM1, HLA-DQB1, FBXL5, PLEKHH1, MMRN1, RAB29, SNCA, SLC60A1, CCSER1, ATP11B, TRIM46, ARHGAP27, TMPRSS9, MCM6, DDRGK1, SLC4A11, BCKDK, GOSR2, TSBP1, SLC45A3, SPATA19, C2, KLHL7, CKS1B, MALSU1, R3HDM1, GAK, SLC2A13, NUP42, FASTKD5, KAT8, ELK4, HTR1F, ZBTB7B, PBXIP1, HLA-DQA1, TIAL1, FGFRL1, CCNT2, CCDC62, MCMBP, DCST2, EFNA3, PMVK, WNT3, SHC1, BTNL2, MUC1, TMEM229B, POU1F1, TMEM163, MCF2L2, FMNL1, HLA-DQB2, PEAK3, WNT9B, PLPP4, LENEP, CD38, IGSF9B, HLA-DQA2, UBOX5, THBS3, RORA, DGKQ, ZRANB3, GBA1
Column: 12920_2016_164_MOESM7_ESM.xlsx-Overlap_GWAS-RNA-Proteomics-Symbol
Caption: significant (p < 5E-8) in a recent mega-meta analysis of PD genome-wide association studies [**7**]  MS3 proteomics and RNA-Seq PD/control comparison results for the 166 genes that were present within 100 kb (based on Annovar annotation) of the 551 genome-wide significant SNPs identified in the Nalls et al. study [7]. When the proteomics or mRNA dataset does not contain a particular gene, “NA” values are displayed in the corresponding columns. (XLSX 62 kb)

Genes (77): HSPB1, VGF, SLC4A8, GSTP1, XPO7, GFM1, PCP4L1, MYEF2, AKR1C2, CDC50A, HBA1, VAT1, RAB3B, CA1, CRIP2, STXBP5L, BCAT1, LANCL2, MT3, SPECC1L, PODXL, ATAD1, GPC4, MAPK3, CHMP6, CRELD1, TSN, PDCD6IP, RAB24, NUCKS1, GMPS, GSS, LAMB2, OPA1, CNTNAP2, UQCRC2, PSPC1, GPR158, NDUFS1, CXADR, NTM, USP9X, FAF1, RPH3A, CRYZL1, MTX3, LRPPRC, NOVA1, RBMX, AK1, MIX23, SMIM20, DLAT, IPO9, SYAP1, ATP8A1, TPP2, STIP1, SNX4, DDHD1, SERPINH1, CHM, SYK, ALDH1A1, PTMS, RACK1, ACTA2, CMBL, KCNB1, PEX19, EPB41L3, SLC30A9, PRUNE2, GK, VAPB, GAD1, BTBD8
Column: 12920_2016_164_MOESM4_ESM.xlsx-Common_protein-mRNA_evidence-Symbol
Caption: one of the two experiments and nominal significance in the other, see Additional file **4**  Proteomics and RNA-Seq results for the 77 genes/proteins with common evidence (multiple comparison corrected significance in one of the experiments and nominal significance in the other). (XLSX 58 kb)

Paper: PMC4722694
